Paper: PMC10529385
Gene lists read by software from the paper's tables and supplementary files (Rummagene). Names were converted to human gene symbols, whatever the organism studied; row order is not kept.

Column: NIHMS1920517-supplement-2.xlsx-Table_S1-Gene
Caption: Nonadh ALL cells (2,107 upregulated and 31 downregulated; log2(Adh/Nonadh) > 1; FDR < 0.05; **Table S1**
Genes (1972): A2M, A4GALT, ABCA1, ABCA10, ABCA13, ABCA3, ABCA6, ABCA8, ABCA9, ABCB1, ABCC3, ABCC4, ABCC9, ABHD4, ABI3BP, ABLIM3, ABR, ACACB, ACCS, ACE, ACKR3, ACOT9, ACOX2, ACSM5, ACSS3, ACTA2, ACTL10, ACVR1, ACVR2A, ADAM12, ADAM23, ADAM32, ADAM9, ADAMTS1, ADAMTS12, ADAMTS15, ADAMTS16, ADAMTS2, ADAMTS3, ADAMTS5, ADAMTS7, ADAMTSL1, ADAMTSL4, ADAMTSL5, ADCY1, ADGRA2, ADGRE1, ADGRG1, ADGRG5, ADGRL2, ADGRL3, ADGRL4, ADH1B, ADIRF, ADM, ADM2, ADORA2B, ADSS1, ADTRP, AFAP1, AFAP1L1, AGL, AGMO, AGPAT4, AGTR1, AHI1, AHNAK, AHNAK2, AHR, AHRR, AIF1L, AIM2, AK4, AKR1B10, AKR1C1, AKR1C2, AKR1C3, ALCAM, ALDH1A3, ALDH1L2, ALDH3A1, ALDH3A2, ALDH3B1, ALDH7A1, ALPK2, ALPL, AMIGO2, AMOTL1, AMOTL2, ANGPT1, ANGPT2, ANGPTL2, ANGPTL4, ANGPTL5, ANK1, ANK2, ANK3, ANKFN1, ANKRD1, ANKRD29, ANKRD30B, ANO9, ANPEP, ANTXR1, ANTXR2, ANXA1, ANXA10, ANXA2, ANXA5, ANXA8, AOX1, APBA1, APBB1, APBB3, APCDD1L, APLN, APLP1, APOD, APOE, AR, ARAP3, ARFGEF3, ARG2, ARHGAP20, ARHGAP22, ARHGAP24, ARHGAP28, ARHGAP29, ARHGAP31, ARHGAP32, ARHGAP39, ARHGAP42, ARHGAP44, ARHGAP6, ARHGEF10L, ARHGEF25, ARHGEF28, ARHGEF3, ARHGEF5, ARL4A, ARL4C, ARL4D, ARMCX1, ARMCX2, ARMCX4, ARNT2, ARRDC4, ARSJ, ASAH2, ASAH2B, ASAP3, ASPH, ASPHD1, ASPN, ASRGL1, ATOH8, ATP10A, ATP6V0A1, ATP8B1, ATP8B4, ATP9A, ATXN1, AVPI1, AXL, B3GALNT1, B3GNT9, B4GALNT1, B4GALNT4, B9D1, BACE1, BACE2, BAG3, BAIAP2L1, BASP1, BCAM, BCAR1, BCAT1, BDKRB2, BDNF, BEND6, BEX1, BEX3, BGN, BHLHE40, BHLHE41, BICC1, BIRC3, BIVM, BLVRA, BMERB1, BMP1, BMP4, BMP6, BMPER, BMPR1A, BMPR1B, BNC2, BNIP3, BOC, BOK, BRINP1, BRSK1, BST1, BTBD19, C10orf90, C1QL1, C1QTNF1, C1R, C1RL, C1S, C1orf21, C1orf53, C1orf56, C3, C3orf18, C4A, C4B, C5AR2, C5orf46, C6orf132, C7, C8orf82, CA12, CA9, CACNA1C, CACNA1G, CACNA1H, CACNA2D1, CACNA2D3, CADM3, CADPS2, CALCRL, CALD1, CALHM2, CALHM5, CALHM6, CAMK1, CAMK2N1, CAMKK1, CAPN2, CAPN5, CARD10, CARD6, CARMIL1, CAV1, CAV2, CAVIN1, CAVIN3, CBLN3, CBR1, CBS, CC2D2A, CCBE1, CCDC149, CCDC190, CCDC3, CCDC68, CCDC71, CCDC80, CCDC85A, CCDC9B, CCL2, CCL5, CCN1, CCN2, CCN4, CCN5, CCND1, CCND2, CD109, CD163L1, CD248, CD276, CD302, CD44, CD59, CD63, CD82, CD93, CDC14B, CDC42BPA, CDC42BPB, CDC42EP1, CDC42EP2, CDC42EP3, CDC42EP4, CDC42EP5, CDCP1, CDH10, CDH11, CDH12, CDH13, CDH18, CDH2, CDH4, CDH6, CDHR3, CDK15, CDK20, CDKN2A, CDKN2B, CDPF1, CDR2L, CEBPA, CEBPD, CELSR3, CEMIP, CEP126, CEP15, CEP170B, CERCAM, CFAP210, CFAP300, CFAP69, CFB, CFD, CFH, CFL2, CGREF1, CHFR, CHL1, CHPF, CHRFAM7A, CHRNA6, CHRNA7, CHST2, CHST3, CHSY3, CIART, CIBAR1, CIMAP1B, CITED2, CITED4, CLCF1, CLCN4, CLDN1, CLDN11, CLEC2B, CLEC3B, CLIC5, CLIP3, CLIP4, CLMP, CLN5, CLU, CMBL, CMKLR1, CMKLR2, CNKSR2, CNN2, CNN3, CNR1, CNRIP1, CNTN5, CNTNAP1, CNTNAP2, CNTNAP3, CNTNAP3B, COBLL1, COL11A1, COL12A1, COL13A1, COL14A1, COL15A1, COL16A1, COL18A1, COL1A1, COL1A2, COL24A1, COL3A1, COL4A1, COL4A2, COL4A4, COL4A5, COL4A6, COL5A1, COL5A2, COL5A3, COL6A1, COL6A2, COL6A3, COL7A1, COL8A1, COL8A2, COLEC12, COPZ2, COTL1, COX7A1, COXFA4L2, CPA4, CPE, CPEB2, CPED1, CPM, CPNE8, CPQ, CPS1, CPT1C, CPVL, CRABP2, CREB3L1, CREB5, CRHBP, CRIP2, CRISPLD1, CRISPLD2, CRLF1, CRMP1, CRYAB, CRYBG3, CSF1, CSGALNACT1, CSPG4, CSRNP3, CST3, CSTA, CSTPP1, CTF1, CTHRC1, CTIF, CTNNA3, CTNND1, CTPS2, CTSB, CTSF, CTSL, CTSV, CTSZ, CTTN, CUEDC1, CUZD1, CXCL1, CXCL12, CXCL16, CXCL2, CXCL3, CXCL8, CYB561, CYBRD1, CYP1B1, CYP2U1, CYP4V2, CYSTM1, DAAM2, DAB2, DACH1, DAPK1, DAZ1, DAZ2, DAZ4, DCBLD1, DCBLD2, DCLK1, DCLK2, DCN, DCSTAMP, DDAH1, DDO, DDR2, DDX3Y, DENND2B, DEPDC7, DEPTOR, DGAT2, DGKG, DGKI, DHCR24, DHRS2, DHRS3, DHRS9, DHX32, DIAPH2, DIRAS1, DIXDC1, DKK1, DKK3, DLC1, DLX1, DMD, DMKN, DNAH11, DNAH12, DNAI3, DNAJC15, DNAJC6, DOCK1, DOCK3, DOCK4, DOCK5, DOCK6, DOCK8, DPCD, DPYD, DPYSL3, DRC10, DRC4, DSE, DSEL, DSP, DST, DTD1, DTNA, DTX3, DUSP2, DUSP23, DUSP4, DUSP5, DYNC2H1, DYNLT3, DZIP1, DZIP1L, EBF2, EBF3, EBI3, ECE1, ECHDC2, ECM1, ECM2, EDA2R, EDIL3, EDNRA, EDNRB, EFEMP1, EFEMP2, EFNA5, EFNB3, EFS, EGFLAM, EGFR, EHD2, EHHADH, EIF1AY, EIF5A2, ELAPOR2, ELAVL4, ELL2, ELOVL4, EMILIN1, EML1, EMP1, EMP2, EMP3, ENAM, ENO2, ENOSF1, ENOX1, ENPP1, ENPP2, ENPP4, ENPP5, ENTPD7, EPAS1, EPB41L1, EPB41L3, EPB41L4B, EPB41L5, EPCAM, EPHA2, EPHA3, EPHA4, EPHA5, EPHA7, EPN2, EPS8, EPS8L2, ERBB2, ERRFI1, ESPNL, ESR1, ETNK2, ETV1, ETV4, EVA1A, EVA1B, EVA1C, EVC, EVC2, EXD2, EXOC6B, EXPH5, EXT1, EYA1, EYA4, F2RL2, F3, FAM110B, FAM114A1, FAM133A, FAM167A, FAM171B, FAM184A, FAM50B, FAP, FAT1, FAT4, FAXDC2, FBLIM1, FBLN1, FBLN2, FBLN5, FBLN7, FBN1, FBN2, FBXL16, FBXL2, FBXL7, FBXO17, FBXO44, FCHO2, FCHSD1, FCRLB, FERMT1, FERMT2, FGF1, FGF2, FGF5, FGF7, FGFR3, FHDC1, FHL2, FIBCD1, FILIP1L, FKBP10, FKBP14, FKBP9, FLNC, FLRT2, FLRT3, FLVCR2, FMN1, FMN2, FMO2, FMO3, FMOD, FN1, FNDC4, FOCAD, FOS, FOSB, FOSL1, FOSL2, FOXC1, FOXC2, FOXD1, FOXF2, FOXG1, FOXL1, FOXL2, FOXP2, FRAS1, FRG2C, FRMD3, FRMD4A, FRMD6, FRMPD4, FRY, FSD1, FST, FSTL1, FSTL3, FUCA2, FZD4, FZD6, FZD7, GABARAPL1, GABRA3, GABRE, GALC, GALM, GALNT11, GALNT15, GALNT5, GALNT6, GAREM1, GAREM2, GAS1, GAS2L3, GAS6, GASK1B, GATA2, GATA6, GBP2, GBP3, GBP5, GBX2, GDF15, GDF6, GEM, GFPT2, GFRA1, GGT5, GGT7, GHR, GJA1, GLI2, GLIPR1, GLIPR2, GLIS3, GLMP, GLRB, GLS2, GLT8D2, GLYATL2, GNG11, GNG12, GNG4, GNPDA1, GOLIM4, GPAT2, GPC1, GPC5, GPC6, GPHN, GPNMB, GPR158, GPR162, GPR173, GPR39, GPR68, GPR85, GPRC5A, GPRC5C, GPT2, GPX8, GRAMD2B, GREB1L, GREM1, GRIA1, GRTP1, GSAP, GSN, GSTA4, GSTM3, GSTT1, GULP1, GXYLT2, H1-0, H2AJ, H2BC9, H3C7, H4C4, H4C6, HACD4, HAPLN3, HAS2, HAS3, HBA2, HCN2, HDAC11, HDGFL3, HDX, HECW2, HEG1, HEPH, HES1, HFE, HGF, HHIP, HLF, HLX, HMCN1, HMGA2, HMOX1, HMX2, HMX3, HNMT, HNRNPLL, HOPX, HOXA10, HOXA11, HOXA7, HOXA9, HOXB3, HOXB4, HOXB7, HOXC10, HOXC4, HOXC9, HOXD8, HPF1, HPGD, HPSE, HR, HRCT1, HRH1, HSD11B1, HSD3B7, HSPA4L, HSPB7, HSPB8, HSPG2, HTATIP2, HTR7, HTRA1, HUNK, ICAM5, ID1, ID4, IER3, IER5L, IFI27, IFI27L2, IFI44L, IFITM10, IFITM3, IFT172, IFTAP, IGF2, IGF2BP2, IGFBP1, IGFBP2, IGFBP3, IGFBP4, IGFBP5, IGFBP6, IGFBP7, IHO1, IL11, IL13RA1, IL15, IL17RC, IL18R1, IL1B, IL1R1, IL1RAP, IL32, IL33, IL33R, IL6, IL6R, IL6ST, IL7, IMMP2L, IMPACT, INA, INHBA, INKA2, INPP1, INSYN2B, INTU, IQCJ-SCHIP1, IRAK1BP1, IRAK2, IRS1, IRX2, IRX3, ISLR, ISM1, ITGA1, ITGA10, ITGA11, ITGA2, ITGA3, ITGA7, ITGA8, ITGAV, ITGB1, ITGB3, ITGB4, ITGB5, ITGB8, ITGBL1, ITIH5, ITPR3, ITPRID2, ITPRIPL2, JAG1, JCAD, JHY, JUN, KAZN, KCNE4, KCNG1, KCNH1, KCNJ12, KCNJ15, KCNJ6, KCNK12, KCNK15, KCNK2, KCNK6, KCNMA1, KCNQ3, KCNQ5, KCNT2, KCTD12, KCTD16, KDELR3, KDM5D, KIAA1217, KIAA1549L, KIAA1614, KIAA1671, KIF21A, KIF5C, KIF7, KIFC3, KIRREL1, KIRREL3, KIT, KITLG, KLF15, KLF4, KLF7, KLF9, KLHDC7B, KLHDC8B, KLHL13, KLHL29, KLHL9, KREMEN1, KRT18, KRT7, KRT8, KRT80, KRT86, KRTAP1-5, KSR2, KYNU, L1CAM, LACTB2, LAMA1, LAMA2, LAMA4, LAMA5, LAMB1, LAMB2, LAMB3, LAMC1, LAMC2, LAMP5, LAPTM4B, LARP6, LAYN, LBX2, LCA5, LDLRAD3, LDOC1, LEPR, LGALS1, LGALS3, LGMN, LGR4, LGR5, LHFPL6, LHX2, LIF, LIFR, LIMA1, LIMCH1, LIMS3, LIN7A, LMCD1, LMNA, LMO3, LMO7, LMOD1, LNX1, LONRF3, LOX, LOXL1, LOXL2, LOXL3, LPAR1, LPCAT2, LPIN3, LRATD1, LRATD2, LRIG3, LRP1, LRP12, LRP1B, LRP3, LRRC15, LRRC17, LRRC2, LRRC24, LRRC32, LRRC49, LRRC61, LRRC8E, LRRK2, LRRN4CL, LRRTM3, LTBP1, LTBP2, LTBR, LUM, LURAP1L, LY6E, LY6K, LYPD1, LYPD6B, LZTS1, MACC1, MACROH2A2, MAF, MAFB, MAFF, MAGEA3, MAGEA6, MAGED4, MAGED4B, MAGEE1, MAGI1, MAMLD1, MANSC1, MAOA, MAP1B, MAP1LC3A, MAP2, MAP3K13, MAP3K21, MAP3K7CL, MAP9, MAPK10, MAPK8IP1, MARCKS, MARK1, MARVELD2, MATN2, MATN3, MB21D2, MCC, MCOLN3, MDFIC, ME1, MECOM, MEDAG, MEGF10, MEGF6, MEIS1, MEIS2, MEIS3, MEOX2, MEST, MET, METTL27, MFAP2, MFAP4, MFAP5, MFGE8, MGLL, MGP, MGST1, MGST2, MICAL2, MICU3, MID2, MIMS2, MINPP1, MIPOL1, MISFA, MITF, MKRN3, MLC1, MLF1, MLLT3, MLPH, MMP1, MMP14, MMP17, MMP19, MMP2, MN1, MOCOS, MOCS1, MOK, MORC4, MORN4, MOXD1, MPDZ, MPP3, MPP4, MRAP2, MRAS, MRC2, MRGPRF, MRS2, MSC, MSRB3, MT1E, MT2A, MTAP, MTMR11, MTURN, MTX2, MTX3, MVP, MX1, MXRA8, MYBPH, MYEF2, MYL9, MYO1C, MYO1D, MYO1E, MYO6, MYOCD, MYOF, MYPN, MYRIP, NAALADL2, NABP1, NACC2, NALCN, NAP1L5, NAPEPLD, NAV2, NAV3, NAXD, NBEA, NBL1, NBPF3, NBPF6, NCAM2, NCKAP1, NCKAP5, NCS1, NDFIP2, NDN, NDNF, NDRG1, NECTIN3, NEGR1, NEK11, NEO1, NES, NETO2, NFASC, NFATC4, NFE2, NFIB, NFKBIZ, NGF, NHERF2, NHS, NHSL3, NIBAN1, NIBAN2, NID1, NID2, NIPAL2, NKX3-1, NKX6-1, NLGN1, NLGN4Y, NMNAT2, NNMT, NOL3, NOTCH2, NOTCH3, NPAS2, NPDC1, NPHP1, NPIPB15, NPR2, NPR3, NPTX1, NPTX2, NPTXR, NPY2R, NQO1, NR2F1, NR2F2, NR4A2, NRBP2, NRCAM, NRG1, NRIP3, NRP1, NRSN2, NRXN2, NRXN3, NT5E, NTM, NTN4, NUAK1, NUAK2, NUDT10, NUDT11, NUDT12, NUDT16, NUDT19, NUMBL, NUPR1, NXN, NXPH4, OASL, OBSL1, OCIAD2, ODAD2, ODAD3, ODF2L, OGFRL1, OLFM2, OLFM4, OLFML2A, OLFML2B, OLFML3, OPHN1, OPLAH, OPTN, OSBPL1A, OSBPL6, OSGIN1, OSMR, OSR1, OSR2, OTUB2, P2RX6, P3H2, P4HA1, P4HA2, P4HTM, PABPC4L, PAIP2B, PALLD, PAM, PAMR1, PANX2, PAPLN, PAPPA, PAPPA2, PAPSS2, PAQR5, PARD3B, PARD6G, PARM1, PARVA, PARVB, PATJ, PAWR, PAX8, PBX1, PCBD1, PCBP3, PCDH10, PCDH18, PCDH7, PCDHB10, PCDHB13, PCDHB14, PCDHB16, PCDHB2, PCDHGA10, PCDHGA12, PCDHGA5, PCDHGA9, PCDHGB1, PCDHGB7, PCDHGC3, PCNX2, PCOLCE, PCOLCE2, PCSK5, PDCD1LG2, PDE10A, PDE1A, PDE1C, PDE3A, PDE5A, PDE7B, PDGFC, PDGFD, PDGFRA, PDGFRB, PDGFRL, PDK4, PDLIM4, PDLIM5, PDZRN3, PEG10, PERP, PEX11A, PEX5L, PFKFB2, PFKFB4, PFN2, PGAP4, PGF, PGPEP1, PHETA2, PHEX, PHKA1, PHLDA1, PHLDB1, PHOSPHO1, PHYHD1, PI4K2A, PID1, PIEZO2, PINK1, PIP4K2C, PIP5KL1, PIR, PITX2, PKDCC, PKIA, PKIB, PKIG, PLA2G4A, PLA2R1, PLAAT3, PLAC9, PLAG1, PLAGL1, PLAT, PLAU, PLBD2, PLCB4, PLCD3, PLCD4, PLCE1, PLCH2, PLD1, PLEC, PLEK2, PLEKHA1, PLEKHA4, PLEKHA5, PLEKHA6, PLEKHA8, PLEKHF1, PLEKHG4, PLEKHH2, PLK2, PLOD1, PLOD2, PLPP3, PLPP7, PLPPR4, PLS3, PLSCR4, PLXNA2, PLXNB3, PMEPA1, PMP22, PNMA2, PNPLA4, PODXL2, POGLUT2, POGLUT3, POLL, PON2, POSTN, PPARG, PPARGC1A, PPFIA4, PPIC, PPL, PPP1R26, PPP1R3C, PPP1R3G, PPP1R9A, PPP2R3A, PPP4R4, PRDM5, PRELID3A, PRICKLE2, PRKAA2, PRKCA, PRKCB, PRKCZ, PRKD1, PROCR, PROS1, PRR15, PRR16, PRRG1, PRRG4, PRRX1, PRRX2, PRSS12, PRSS23, PRTFDC1, PRTG, PRUNE2, PRXL2C, PSAT1, PSCA, PSG4, PSG5, PSMD5, PSTPIP2, PTCHD4, PTGER2, PTGES, PTGFR, PTGFRN, PTGIR, PTGR1, PTGS2, PTH1R, PTH2R, PTMS, PTN, PTPN13, PTPN14, PTPN21, PTPRD, PTPRG, PTPRK, PTPRM, PTPRN, PTPRS, PTPRU, PTX3, PVR, PXDC1, PYCR1, PYGL, PYGO1, PYHIN1, PYROXD2, QSOX1, RAB11FIP5, RAB27B, RAB31, RAB32, RAB34, RAB3B, RAB3IL1, RAB4A, RAB6B, RAMP1, RAPH1, RARB, RASAL2, RASGRP1, RASSF8, RBFOX2, RBM47, RBMS1, RBMS3, RBP1, RBPMS, RCAN2, RCN3, RDH5, RDM1, RFLNB, RFTN2, RFX8, RGMB, RGS17, RGS20, RGS3, RGS4, RHBDF1, RHOB, RHOBTB1, RHOBTB2, RHOQ, RIBC2, RILPL1, RIMS1, RIN1, RIN2, RIOX2, RMDN2, RND3, RNF112, RNF144B, RNF150, RNF157, RNF217, ROBO1, ROBO2, ROBO3, ROBO4, ROM1, ROR1, ROR2, RORA, RORB, RPP25, RPS4Y1, RPS6KA2, RRAD, RRAS, RRAS2, RTL5, RTL6, RTL8A, RTL8B, RTL8C, RTN1, RUNX1T1, RUNX2, RUNX3, RXFP1, RYK, S100A10, S100A11, S100A16, S100A2, S100A3, S100A6, S1PR3, SACK1G, SACK1H, SAMHD1, SASH1, SATB2, SBSN, SBSPON, SCARA3, SCARF2, SCD, SCG2, SCG5, SCHIP1, SCML1, SCN2A, SCN3A, SCN5A, SCN8A, SCN9A, SCRN1, SCUBE2, SCUBE3, SDC1, SDC2, SDC3, SDC4, SDHAF3, SDK1, SDSL, SEC14L2, SECTM1, SEL1L3, SELENBP1, SELENOM, SELENOP, SEMA3A, SEMA3B, SEMA3C, SEMA4F, SEMA5A, SEMA6B, SEMA6D, SEMA7A, SERINC2, SERPINB1, SERPINB4, SERPINB7, SERPINE1, SERPINE2, SERPING1, SERPINH1, SETD6, SEZ6L2, SFRP1, SFRP2, SGCB, SGCE, SGIP1, SGK1, SGMS2, SGSH, SH2D4A, SH2D5, SH3BGRL2, SH3BP4, SH3BP5, SH3D19, SH3PXD2B, SH3TC2, SHANK2, SHANK3, SHB, SHC4, SHF, SHISA2, SHISA3, SHISA4, SHISAL1, SHISAL2A, SHOX2, SHROOM1, SHROOM3, SIM1, SIPA1L2, SIRPA, SIX1, SIX2, SIX4, SKIDA1, SLC12A8, SLC13A3, SLC14A1, SLC16A3, SLC16A4, SLC16A5, SLC16A7, SLC16A9, SLC19A2, SLC1A1, SLC1A2, SLC22A17, SLC22A23, SLC22A4, SLC25A27, SLC25A43, SLC26A11, SLC29A4, SLC2A10, SLC2A12, SLC2A13, SLC2A3, SLC2A8, SLC2A9, SLC30A4, SLC35A4, SLC35D2, SLC35E4, SLC35G1, SLC35G2, SLC38A4, SLC40A1, SLC41A2, SLC44A3, SLC44A5, SLC46A1, SLC47A1, SLC4A4, SLC4A8, SLC52A1, SLC6A15, SLC6A6, SLC6A8, SLC7A2, SLC7A3, SLC9A5, SLC9B2, SLFN12, SLFN5, SLIT3, SLITRK5, SMAD6, SMAD9, SMARCA1, SMARCD3, SMC1B, SMIM3, SMOC1, SMPD1, SMPDL3A, SNAI2, SNED1, SNPH, SNTB1, SNX21, SNX33, SNX7, SNX9, SOCS3, SORBS2, SORCS2, SOWAHC, SOX11, SOX13, SOX9, SPAG16, SPAG4, SPARC, SPART, SPATA6, SPATS2L, SPEF2, SPEG, SPESP1, SPIRE1, SPOCD1, SPOCK1, SPR, SPRED1, SPRY4, SPTLC3, SPX, SQOR, SRGAP1, SRGN, SRPX, SRPX2, SSC5D, SSPN, SSTR1, ST3GAL6, ST8SIA1, STAC, STAMBPL1, STARD13, STAT4, STC1, STC2, STEAP1, STEAP1B, STEAP3, STEAP4, STOM, STPG1, STX1A, STXBP5, STXBP5L, SUGCT, SULF1, SULF2, SUSD5, SVEP1, SYCP2, SYDE1, SYNC, SYNJ2, SYNM, SYNPO, SYNPO2, SYT11, SYT7, SYTL2, SYTL4, TACC2, TAF4B, TAFA5, TAGLN, TAGLN2, TANC2, TBC1D12, TBC1D2, TBC1D8B, TBC1D9, TBX15, TBX18, TBX2, TBX3, TBXA2R, TCAF2, TCEA3, TCEAL1, TCEAL3, TCEAL4, TCEAL8, TCEAL9, TCF7, TCN2, TDRKH, TEAD1, TEAD2, TEAD3, TECPR1, TENM2, TENM3, TENT5A, TENT5B, TERT, TES, TET1, TET2, TFAP2A, TFAP2C, TFPI, TFPI2, TGFB1I1, TGFB2, TGFBI, TGFBR3, THBS1, THBS2, THBS4, THEM4, THNSL2, THRB, THSD4, THSD7B, THY1, TIMP1, TIMP3, TIPE3, TJP1, TLE3, TLR3, TLR4, TM4SF1, TMBIM1, TMEM100, TMEM132B, TMEM140, TMEM158, TMEM168, TMEM17, TMEM178B, TMEM185B, TMEM200A, TMEM200B, TMEM204, TMEM45A, TMEM47, TMEM51, TMEM59L, TMEM74, TMEM86A, TMEM98, TMSB15A, TMTC1, TMTC2, TNC, TNFAIP6, TNFRSF10B, TNFRSF10C, TNFRSF10D, TNFRSF11B, TNFRSF12A, TNFRSF19, TNFRSF1B, TNFRSF21, TNFSF12, TNIK, TNS2, TNS3, TNXB, TOM1L1, TOX2, TP63, TP73, TPBG, TPCN1, TPD52L1, TPM1, TPM2, TRABD2A, TRAM2, TREM1, TRHDE, TRIB2, TRIM32, TRIM47, TRIQK, TRNP1, TRPC1, TRPC4, TRPC6, TRPM4, TRPS1, TRPV2, TSHZ3, TSLP, TSNARE1, TSPAN4, TSPAN5, TSPAN6, TSPAN8, TSTD3P, TTC12, TTC28, TTC38, TTC39B, TTLL7, TUB, TUBB3, TUBB6, TUFT1, TUSC1, TUSC3, TWIST1, TWIST2, TXNIP, TXNRD3, TYMP, UACA, UAP1L1, UBE2E3, UCHL1, UEVLD, UGCG, UGGT2, ULK2, UNC13B, UPP1, USP40, USP9Y, UTY, VANGL1, VASH1, VASN, VCAM1, VCAN, VDR, VEGFA, VEGFC, VEPH1, VGLL3, VIT, VPS37D, VSIR, VWA5A, VWA8, WASF3, WDFY3, WDR35, WFS1, WHRN, WLS, WNK3, WNT2B, WNT3, WNT5A, WNT5B, WNT9A, WWC1, WWC2, WWTR1, XK, XKR6, YAP1, YBX3, YPEL4, ZBTB38, ZBTB43, ZBTB47, ZC2HC1A, ZC3H12C, ZC3HAV1L, ZCCHC24, ZDBF2, ZDHHC1, ZDHHC21, ZFHX4, ZFP37, ZFY, ZFYVE28, ZG16B, ZIC1, ZKSCAN7, ZNF112, ZNF132, ZNF185, ZNF205, ZNF221, ZNF222, ZNF223, ZNF229, ZNF234, ZNF257, ZNF274, ZNF284, ZNF285, ZNF287, ZNF300, ZNF354C, ZNF385D, ZNF391, ZNF396, ZNF404, ZNF462, ZNF471, ZNF486, ZNF492, ZNF501, ZNF502, ZNF503, ZNF512B, ZNF521, ZNF532, ZNF595, ZNF597, ZNF630, ZNF677, ZNF697, ZNF804A, ZNF841, ZNF883

Column: NIHMS1920517-supplement-5.xlsx-Table_S4-Unnamed_2
Caption: (periostin), were enriched in the co-culture media compared to NALM6 mono-culture media (Figure 2E, **Table S4**)
Genes (30): ANXA2, BGN, CASP8, COL12A1, DCN, EXT1, EXT2, FBN1, FSTL1, IGFBP3, INHBA, LTBP2, MAP2, MRI1, NSUN2, NT5E, OBSCN, PDCD5, PGM3, POSTN, PRICKLE2, PTX3, RALGAPA1, SEMA4D, SERPING1, SPOCK1, THAP2, THY1, ZC3H13, ZCCHC17
